Paper: PMC9953206
Gene lists read by software from the paper's tables and supplementary files (Rummagene). Names were converted to human gene symbols, whatever the organism studied; row order is not kept.

Column: biomolecules-13-00270.nxml--Subfamily
Caption: RTKs in the human proteome, based on which a categorization of 20 different subfamilies (**Table 1**)  The 20 subfamilies of the 58 human RTKs. The table contains the name(s) of each subfamily, the members of each subfamily and the main extracellular domains found in the members of each subfamilyEGFRINSRPDGFRVEGFRFGFRPTK7/CCK4TRKRORMUSKHGFR/c-METAXL/TAMTIEEPHRETRYKDDRROSLMRALKSTYK1
Genes (13): ALK DDR1 EGFR EPHA1 INSR KDR MUSK PDGFRB RET ROS1 RYK STYK1 TIE1
